Paper: PMC6883845 (part 1 of 2)
Source: Rummagene, which extracts columns of genes from supplementary tables. Genes are given as human symbols even where the study used another organism, and not in the table's order.

Column: pnas.1914143116.sd01.xlsx-cluster_5_AMD_vs_control-gene
Genes (985): UQCRQ, CAST, IRAK3, ZNF493, TRIB1, PRXL2A, CCDC71L, REX1BD, PEBP1, EID1, NPNT, NR2F2, CCSER2, SHPRH, TNRC6B, CXCL12, LRRC32, SHROOM1, CP, ARHGAP20, DST, EFHD2, IRF2, POLG2, CERK, C1orf54, ADAMTS6, CEBPD, TCEAL4, PODXL, SLC6A6, MSMO1, DDIT4, GCNT2, USP13, RAB11FIP2, VWF, EPAS1, SLC20A1, MXRA7, PPP2CB, ANXA1, DOCK9, IFRD1, HIF3A, ING1, UBC, KNOP1, SAP18, ABLIM3, RPS21, AK1, IL18R1, NDUFA8, IFITM1, PKP4, ANKRD29, ZNF791, SNRPG, PSMB8, LAMA5, ARLN, DUSP4, MIER2, SRSF9, KLF4, ODF2L, RASGRP3, ADI1, FILIP1, TAGLN2, ZNF160, LEF1, RPL13A, VPS53, IGFBP7, LTBP3, ZNF521, MBD4, DNAJC15, RBM22, LRP5, CEP112, PGS1, FLOT1, APBB2, TPR, CALM1, ABCA1, SLC9D1, IFITM3, ANGPTL4, LUZP1, FBLN2, SLC39A10, TLNRD1, LPAR6, CMKLR1, TSC22D2, DNAJC1, HLX, TMEM204, ATP9B, POMP, MRTFB, RBL2, SRPK2, SNRPA, FLVCR2, AGO3, MT-CO2, RPSA, PDLIM5, MRPL41, LBH, IGF1R, BTNL9, CRIM1, CDH2, SELE, TENT5A, IER2, MCAM, GALNT18, KLF10, LXN, IL4R, HSPA1A, GOLM1, TMEM150C, PRCP, CD200, NHERF2, OAZ1, RNF19A, DCAF13, CCL14, RPGR, PAK4, CNOT2, DDX3X, SMC5, HERPUD1, APOLD1, H1-10, EGR1, MCF2L, JUND, ARL13B, CD320, ABI3, GTF2I, WTAP, PRKDC, PLPP1, LRP11, BTG2, CHST15, MPZL1, CYTH1, MTCH1, DYNLT5, CYYR1, ANAPC11, DPYD, ETV6, CLK1, GNL1, BZW1, YBX1, SLC25A37, IDS, SPARCL1, ADM5, LRRK2, GADD45G, ROCK2, MTSS1, SPATA13, EEF2, HNRNPM, USP53, PLAT, PRR13, HNRNPF, SLC2A1, IGFBP2, H3-3A, TUBA1A, CFH, BCL6B, FCGRT, CCM2L, TMEM88, ABCG2, LMCD1, H2AJ, HSPA8, DCHS1, MDK, B4GALT5, FKBP5, PFDN2, FAT4, IRF1, ATP11A, KRT27, DYNLL1, ICAM1, SKIL, TSLIG3B, EIF4A1, RAP2A, LAMB2, SERPINH1, RBMS1, HERC4, CLEC14A, F8, MT2A, SEMA3D, FTH1, DEGS1, RPH3AL, F11R, CALM2, LDB2, B2M, HNRNPA1, IL1R1, DLL1, TMEM123, RGCC, SLC44A1, NOP10, CHD3, VPS51, CD59, FRYL, EDN1, UAP1, RTF1, TOMM7, LIMA1, NAMPT, PTGDS, SPAG7, TNFRSF10D, PLA2G4C, COPS5, ZBTB10, TNFRSF1A, FRY, CCN1, RAB14, C11orf96, RDX, TAX1BP3, COTL1, ALPK1, GNAS, IRF9, MALL, PHF10, PRRC2B, BMP2, CCL23, SERPINB1, MTUS1, CCDC90B, RPS4X, RLIM, CTSC, PCF11, ANXA4, TAMALIN, HNRNPAB, SUPT20H, SUMO2, TFF3, TNFRSF1B, STMN1, NPM1, MAGI1, NHLRC3, IKBIP, ARHGAP26, MEF2A, ITGA6, LAP3, P2RY1, POLE4, USP22, ATP1B3, ENG, PRKAB1, CBX7, ACOT13, HGF, MAP1LC3B, ANXA11, LIMS2, EIF2AK2, SH3BP5, TM4SF1, ZFP36L2, JUNB, SH3KBP1, PTPRN2, EWSR1, PSME1, BFAR, CA2, FTL, CALHM2, TGFB2, KIAA0040, CXXC5, RBP1, FOXC1, RPS27L, DHRS7, SYNPO, CENPB, MRAS, EFNB1, PDK4, TSC22D1, UBR4, IRF2BP2, SND1, GNG11, TCF7L2, ZBTB16, RPL17, PDZD2, TECR, BMP2K, PIEZO1, KDR, CAVIN3, EIF3J, MPDU1, SOD2, MANF, SERBP1, IER5L, SLC12A2, NRGN, SSBP4, CSRNP1, RSRC2, APRT, HMBOX1, MAP4K4, ATOSA, ADAMTS1, MACF1, TAOK2, KLF2, PTP4A3, CYP26B1, EIF3A, LRRFIP1, CPE, ADGRG1, ZFYVE16, RAPGEF5, HERC2, NEDD9, KSR1, PHC2, YWHAE, CSRP2, NOL7, DUSP1, ADIRF, PPFIBP1, APOL1, FAXDC2, MMRN1, PAK2, DECR1, NME4, PPP1R16B, YY1, H6PD, FNDC3A, TRIP10, VASP, VAMP4, RASA4, KANSL1, RASGEF1B, SESN3, DUSP6, SURF4, ARL6IP1, BEX5, CXCL3, FXYD6, SASH1, PHF21A, SEMA6B, CHST12, PIK3R1, IHH, BAZ2B, CLTB, GSTK1, PPP1R15A, ARL4A, NR1D1, ITGB1BP1, EVA1B, ZCCHC24, PARP4, STARD8, CDKN1C, C1R, NR4A2, RNPC3, CCT4, GGT5, HLA-DMA, SLC12A7, CPNE2, MSX1, ATP2A2, BHLHE40, EMP3, PDIA4, SOX18, NT5E, TNFAIP2, RCOR3, DDX6, MAST4, UQCC2, PRPF38B, CCDC50, VCAM1, RNF220, POLR2L, CXCL8, TRA2B, ADIPOR2, GABRB2, EMCN, ARPC2, NAIP, BCR, DDX17, BIRC3, HLA-DRB1, RALB, RBP7, MARCKSL1, ARL4C, LAPTM5, MGP, DEPP1, OGA, EHD4, WDR83OS, DNAJB1, CMIP, THBD, AFF4, PERP, HLA-DPB1, IL33, STARD3, NCOA7, PTEN, OST4, TLL1, XBP1, ANAPC16, PLK2, C1GALT1, GSN, C1QTNF1, COPA, HSP90B1, TTC3, BCL6, CD109, ELK3, PLCXD3, CBX4, PLOD1, TCF4, ZNF22, ECH1, FOXO3, DUSP23, CAVIN2, SRPX, ISG15, HDAC5, STK25, NRIP1, RPL35A, IGFBP6, CHMP5, MBOAT2, MIF, LYSMD2, CRELD1, PHACTR2, EXOC3L2, GSK3A, NCK1, GOLGA3, PCDH12, RPL4, ZNF292, TIMP1, H2AZ1, HES1, PTPN1, PCBD1, TSPAN18, TMSB10, CD46, JCAD, PRRC2C, ARHGDIA, TRIM38, NIPBL, GFOD1, CRK, BRK1, ATP5F1E, RYR3, CPVL, EMP1, UPP1, VTI1B, TGM2, HLA-DQB1, WBP1L, CD74, RERE, TRIM56, MT-CYB, EFEMP1, TSPAN7, IMMT, HDAC9, GNG5, SAFB, RPS6KA2, HLA-DRA, CEBPG, ZNF207, ID2, MKLN1, GJA1, CTSH, SH3GLB1, RPLP0, TSPAN14, TSC22D3, PSMA4, ACTN4, SEMA6A, PPP1R10, PTPRB, BCAP31, LTC4S, GALNT15, PCGF5, ARHGEF12, HEG1, IL33R, GPCPD1, NUCB2, SHC1, ATP5F1C, VWA1, SARAF, TMOD3, PLA1A, ABCD3, WDR74, PCDH1, ARHGDIB, TRIR, PFDN5, NALF1, HIPK2, CNTNAP3, DGKZ, PIM3, RAMP3, NES, RAB11A, VAMP8, CMTM8, KLF7, HLA-C, SLFN5, MAP3K3, FHIP2A, ZNF503, ATP5PF, COX7A1, CYC1, MAP3K4, SKIC3, TCEA2, HLA-DRB5, STX3, NR3C1, KLF6, ACAP2, UTY, PRPF8, TMSB4X, RPS4Y1, FAM167B, BBLN, HYAL2, MARCKS, ATP5MC2, VPS13D, C7, NOTCH1, SMAD7, CD93, EZR, TRIM69, PKHD1L1, S100A11, PCDH17, ITM2A, N4BP2L2, YWHAH, SH2D3C, ROBO4, PACS1, FNIP2, CHD1, GOLGB1, EPHB4, BCL3, ITGA5, ANKRD50, POLR1D, CTSB, STAB1, PHF3, PSMB9, CHMP4B, RBM3, NEURL1B, RND1, EPB41L4A, RAB13, TSPYL2, NFIC, RPS6KA3, ZFP36, SCML1, CXCL1, MSI2, SRSF3, METTL9, ZNFX1, TBC1D9, NDUFB3, MLLT6, SPRY1, INPP1, CAVIN1, RAB8B, RELL1, EPS8, SCARA3, BCAM, ITPRIP, GTF3C3, MSRB3, GULP1, ZDHHC21, AHI1, SLC2A3, SPARC, YBX3, MECP2, COL3A1, DDT, RFX3, CTSL, CYB5D2, TCF25, ADAMTS9, CPLX1, SPATS2, RPL36A, CCDC85B, ZBTB44, MESD, SELENOP, HLA-E, CD14, CPD, DIPK2B, DAB2, PDE2A, TOB1, CPEB3, ITPKC, SNX16, TAF1, AKR7A2, PUM3, TSPO, GTF2H5, ZNF117, HRCT1, PARK7, MITD1, ST3GAL1, INMT, PRSS23, ATF3, PKN1, ARHGAP29, ZNF385D, PLXDC2, PRKCH, CNKSR3, CLDN11, MEPCE, LRRC1, ATP5IF1, IL7R, NOS3, FAM171A1, COL18A1, MRPL51, HEXIM1, PHPT1, FOXP1, MLLT1, GOLGA8A, LAMA4, PDLIM1, P4HA1, INTS6, COX17, SLC35E2B, ANKRD28, LSM2, ACKR3, NOTCH4, ATOH8, HIPK3, FILIP1L, EPHA4, DTX3L, TUBA4A, C1RL, TXNIP, ZBTB8A, VIM, HLA-A, ACKR1, TNS1, IL13RA1, COX7B, PBRM1, IVNS1ABP, PTGS2, VPS28, TGFB1, DLC1, FADS3, MMP28, TEAD1, LIFR, NOSTRIN, PTMA, ACACB, HSPG2, SRSF7, FAM241A, HERC1, MDFIC, ATP2B1, TARDBP, AHDC1, ITGA10, NOC3L, ATP6V0E1, PTPRG, RIT1, RPN1, F2R, CD34, ECE1, CTNNAL1, TXN, HLA-B, RBM39, MRPL14, COX7A2, DUSP5, CNTNAP3B, FOSB, ANKRD37, FSCN1, RUNX1T1, NQO1, ACAT1, GABARAPL2, HAPLN3, IFITM2, ARL1, HLA-DPA1, PEAK1, UXS1, CYP1B1, MAN1A1, BMP4, SELENOH, NOLC1, ADARB1, ACSL4, HPCAL1, ELL2, AGRN, RBBP6, EIF4G3, MED13L, AHNAK, FAM168B, PLPP3, TIMMDC1, MLLT3, ATG2B, TPM4, TRIB2, CFLAR, TGFBR3, RAMP2, CA4, TM4SF18, SPNS2, DLG1, BCL2L1, PSMD7, RASSF3, SEC14L1, PREX2, TIA1, HLA-F, BEND7, GLG1, ABCG1, CALD1, ECSCR, RBPMS, POLR2J3, LRATD2, CREBRF, PDIA3, MT-CO3, TMEM179B, NDUFB2, VCAN, ZMYND8, TBC1D15, AP2B1, HDGFL3, SLCO2A1, PPIC, RNASEH2A, ITM2B, ERH, TUBB4B, BST2, FAAP20, NRARP, KLF3, PIK3R3, WASF2, TFPI, RASIP1, LRP10, THSD7A, GNS, CYLD, PTPRM, TIPE1, ISCU, BRD2, CALCOCO2, GBP1, STING1, C2CD4B, PLSCR4, ANXA3, FOS, CXCL2, NLRC5, EPB41L3, RSPO3, AKT3, CCND1, ZNF280D, TOR1AIP2, CCDC186, REV3L, H3-3B, DDX3Y, NFKBIA, MT-ND1, FMO2, RFX1, HLA-DQA1, PREX1, YPEL3, A2M, SLFN11, MAP3K6, ENTPD1, ZNF506, GNAI1, SHANK3, LHFPL6, PLAAT4, MT1X, TLN1, NR4A1, MPZL2, SH3BGRL, SULF2, RGS16, THUMPD1, ARF4, IFI27, CEBPB, CD81, EFNA1, FURIN, CDKN1B, CALCRL, TCIM, DDX21, IPO11, RASGRF2, YPEL2, CBX6, UBR5, COPS9, IGFBP4, CAPN2, UBE2S, TKT, DNAJA1, PLSCR1, NNMT, MAFB, SH3BGRL2, NET1, JAG1, FLNA, ISOC2, CCT5, CASP4, FGFR1, TIMP3, RXRA, PMP22, ABCF1, LRG1, BLOC1S1, GASK1B, FOXO1, C1orf115, CEMIP2

Column: pnas.1914143116.sd01.xlsx-cluster_6_AMD_vs_control-gene
Genes (684): NAMPT, HSP90AA1, XAF1, FOXN3, GARRE1, REX1BD, GCNT2, DIPK2B, INTS6, MTPN, CALM1, ACTN4, NAIP, RAB5A, ELL2, STING1, PTP4A2, IL1R1, VMP1, CSF3, C7, ARF4, CD320, SERPINB1, PLSCR1, PTPRG, TGFB1, IL6, PCF11, ABCD3, SAT1, FRY, CERK, RGS16, MEF2C, THSD7A, MEPCE, MAP1B, GASK1B, YBX1, F3, CP, HMGN3, BCL6, SMAD7, TOPORS, PDLIM1, GTF2I, RSRP1, HLA-DRB1, LHX6, PDZD2, IRF9, B2M, PRXL2A, MXD4, ADAMTS1, IFNGR2, UPP1, ZC3HAV1, MT-CO3, RPS21, FILIP1L, VGLL4, IFITM2, ENG, MYO1E, MRTFB, BHLHE40, CDH2, GIMAP4, RPL36A, PLK2, BCAP31, TSPO, LRRC32, FBLN2, LCP2, MT1X, SHC1, MARCKSL1, EMP1, NCOA7, CEBPD, NR4A1, SERTAD3, TCF25, PTGS2, MXRA7, SOX18, ARID5A, CD200, UBR5, MAFB, NRIP1, GABARAPL2, PLAAT3, SERINC1, CDC42EP2, SOX4, H1-10, PDE4C, ARAP2, SLCO2A1, LSMEM1, DNAJB6, C11orf96, CD34, DDIT4, NUFIP2, HMGN2, SOD2, PLSCR4, PRX, TRIB1, IRF2BP2, RBP7, ANXA1, IL13RA1, GBP1, GLS, CH25H, C6orf62, ITM2B, GNL1, TENT5A, GPRC5A, B4GALT1, ABLIM3, CFLAR, LRRC23, FLVCR2, CENPL, KLF6, TFPI2, RPL38, CCND1, CBX6, HRCT1, NHERF2, NARF, CPE, TNS1, ANXA3, CD14, YPEL2, PGS1, WTAP, FKBP5, VIM, DNAJA1, STARD8, LRG1, H6PD, TNFAIP2, LAMTOR3, RASGRP3, LPAR6, CLIP1, DEPP1, FAM53C, GTF2B, TGM2, AFF4, FLNA, EFEMP1, PSMB8, ASAP2, TDP2, EGFL7, WBP11, C1QTNF1, NUDT4, C1RL, CCN1, MT1E, LIMA1, HIPK3, CYP26B1, PARK7, TPM4, CPSF2, RPL17, ITPKC, PDE4B, NPC1, MYC, SEC14L1, GPIHBP1, EGR2, PRSS23, H3-3A, MYOF, RBBP8, IFI27, ZFP36L2, CTNNAL1, CFL1, CXXC5, PLEC, PLCXD1, ARHGDIB, IFITM1, PTPN1, MMRN1, FAM204A, KLHL21, BTG2, BTNL9, LITAF, B3GNT5, RAMP2, ITM2A, SERBP1, H2AJ, MAP1LC3B, TMEM88, RIPOR1, NR1D1, ISG15, STAB1, STARD13, BBLN, SEL1L, GDF15, LDLR, HPCAL1, CRK, IGFBP4, RPLP0, NDUFA8, FAXDC2, TMEM204, CD59, PEBP1, DDAH2, BTG1, MX1, EPHB4, TSHZ2, CCDC50, CTDSP2, HLA-DRB5, ETS1, CHMP4B, B4GALT5, HSPH1, TOMM7, NNMT, SRSF3, PLAAT4, ANKRD37, EMCN, ADD1, TIMP1, ABCG1, MEDAG, GSK3A, PNP, KLF10, ARHGAP29, ANKRD29, ATF4, CA4, IER2, SOCS3, IER5L, HIPK2, MESD, CCNL1, RBMS3, PPP1R16B, PREX1, RPGR, RDX, FILIP1, NES, CRIM1, DLL1, RBBP6, NRGN, KMT2E, PDE2A, CMKLR1, PLEKHG2, RGL2, SGMS2, HSP90AB1, PCDH1, EVA1B, TRIB2, MAP3K6, CXCL1, ANKRD11, PSME2, NME3, TM4SF1, CPVL, ARID5B, RPL22L1, NDUFS2, PARP14, SOX7, DUSP6, RND1, BIRC3, HSPA1A, MIMS1, MORF4L2, MPZL2, CD93, DNAJB1, DAP, VPS28, GIMAP7, CD9, LBH, MYCT1, SLC38A2, CITED4, ABCA1, UAP1, NEDD9, CDKN1B, FOXP1, AHNAK, ELK3, ZFYVE21, MKLN1, POLG2, TENT5C, ADAMTS6, CCDC71L, PHF10, TIMP3, ECH1, KLF2, NEURL1B, FOSL1, KLF7, UBB, MT1M, NOP10, DDX3Y, DYNLL1, PGM5, TMSB10, SDC4, CTSH, EPS8, EDN1, SAP18, FURIN, IQCN, HNRNPF, COTL1, SNX9, FLNB, NFKB1, MPHOSPH8, HYAL2, SLC6A6, RASA4, SPTAN1, PLCXD3, VASP, TAGLN2, ID1, DUSP4, HLA-DPB1, FLT1, ELN, UBC, MCAM, ID3, SLC7A2, RASIP1, ANKDD1A, GNG5, F11R, POLR2L, STC1, PIK3C3, RXRA, TGFBR2, NKTR, ACOT13, EHD4, CNKSR3, IGFBP6, PHACTR2, IRAK3, NOLC1, SH3BGRL2, MALL, SRPX, CXCL3, NOTCH1, DUSP1, GADD45B, ATRX, MGP, TSPAN18, RPL37A, MAFG, ECHDC2, TNFRSF10A, SLC2A1, TMSB4X, BCAM, CARHSP1, NDUFA12, CD55, RELA, RPSA, GGT5, ECE1, CYP4B1, FNIP2, RAMP3, SMDT1, HLA-B, CALCRL, ACTN1, LTC4S, CXCL2, NFKBID, SERINC3, SULF2, CBR3, OSMR, ANXA2, SRSF11, GAS6, IRF1, CPNE2, CPD, HLA-DRA, SPARCL1, ZEB2, RSPO3, TNFAIP3, IGFBP2, SRRM2, CHST12, RPS27, NRP1, CFH, CDH5, MT1A, IL18R1, RPS2, RPS5, CTSB, LAG3, PIM3, WDR74, HNRNPA2B1, MT2A, TM4SF18, MTRFR, VWF, HEXIM1, SH3BP5, IHH, INSIG1, TEX14, CCRL2, IGFBP5, LGALS1, HBEGF, RGCC, CEBPG, CDA, IGFBP3, CAVIN2, PMP22, FAM167B, LAP3, ADIPOR2, KDR, UBR1, IL33, MT-ND3, PPP1R10, RPS4Y1, IL7R, PMAIP1, CCL23, SHROOM1, HGF, EPAS1, ING1, ARHGAP20, EHBP1L1, ARHGEF2, UBE2S, ENTPD1, SPNS2, ADAMTS4, MTMR4, SPRY1, CHMP5, REL, PERP, RPS27L, PRKCH, BCLAF1, NR2F2, SEMA4A, SUPT5H, TRIM69, C2CD4B, EIF1AY, APOLD1, EFNB1, F8, PTGDS, HLA-E, CEACAM1, LAMA5, NOTCH4, PCDH9, RASGEF1B, NUP98, BRINP1, RPS11, HERPUD1, BBC3, DNAJB4, PLA1A, DDX3X, ADM5, RBM3, POLE4, A2M, TOB1, JUNB, H3-3B, TNFRSF1B, SIX3, FXYD5, SUN2, PDLIM5, NFATC2, ACKR3, NUAK1, EIF4A2, IFIH1, NDUFB2, NRARP, CD74, RPS29, PSMB9, CD151, MTUS1, RPS6KA2, TFPI, ITGA5, RHEB, EFNA1, ITGA10, BMP2, RPS4X, NPM1, SLC4A7, RPL13A, ADGRG1, TPI1, EEF2, NCK1, CXCL8, OAZ1, SELENOH, GABRB2, RAB11A, SERTAD1, PKHD1L1, MRNIP, MECP2, DYNLT5, VCAM1, SERINC5, IL4R, PTMA, COL18A1, FUS, IFITM3, IL33R, TSC22D2, PPP3R1, PTP4A3, ATP2B4, NKX3-1, NOSTRIN, CTSC, RPH3AL, RBM22, SPSB1, TPM3, HSPA8, HSPG2, DYNC2I1, TACSTD2, STMN1, LACTB, PTPRM, YWHAH, CXCL12, MRPL51, PDK4, CCDC32, MRAS, YWHAE, MLLT6, SOCS1, GUK1, MT-ND1, BST2, TYMP, ECSCR, HLA-DQB1, CCM2L, ICAM1, LUZP1, JUND, ID2, EMP3, SHANK3, ZBTB10, GJA1, OST4, H2AZ1, PLAT, CAVIN1, RIGI, SEMA6B, SERPINE1, HMGA1, IDI1, ADAM15, NFKBIA, GALNT15, KDM6B, PHC2, CALD1, LYST, EGR1, TMEM132A, ATF6, SELE, CMIP, HEG1, ITGA6, ITGAV, BAG1, HLA-A, ARPC2, COX7A1, PLK3, ADAMTS9, GSN, MT-CYB, GOLGA8A, FOS, WASF2, CHD3, DIS3, PRCP, TNFRSF10D, FTL, MRPL33, IL1B, GTF2H1, SYNPO, HLA-DPA1, EGR3, LRRFIP1, CCDC85B, ACKR1, POLR1G, ODC1, PIK3R1, GFOD1

Column: pnas.1914143116.sd01.xlsx-cluster_7_AMD_vs_control-gene
Genes (1114): RSBN1L, FDPS, CEP164, FLNB, ABHD17A, MBOAT2, GTF2I, TFPI, RPS4Y1, PIEZO1, TGFB1, CEBPA, ZC3HAV1, PEAR1, MGST3, PON2, MYADM, RPS6KA2, CHM, PDE2A, FOSB, MAP3K6, RBM3, HSP90AA1, LMO7, UAP1, FRY, H3-3A, TMEM160, TMEM233, ATP5PF, RPL31, CXCL8, NAIP, SLC44A1, CCPG1, TRIM69, ANKRD28, PDGFA, CEBPB, CTSZ, TMTC1, XAF1, PHC3, MAPK14, TUBB2A, MRTFB, TRIB1, RHOA, EPB41L2, IFITM1, GNAI2, PAXX, CFI, ADM, BORCS7, NDUFS2, PTGR1, ADAR, NEMF, CTSH, CHD3, JUNB, BCAP31, FGF2, HSPA8, KLF10, UGCG, IGFBP7, PUM3, FOS, TAGLN2, HMGN3, CCDC90B, SYNPO, EPHB4, CD52, SPARC, CAST, PCSK7, CCDC68, SPATA13, SCARA5, FRG1, CNOT12, RBMS2, LRP6, RTN4, NEK3, CYP1B1, EPN2, INSR, DNAJC8, DNAJB2, TNFAIP2, SOCS2, NRP1, HDAC9, MRPL19, SRPK1, GJA4, MT1M, CNKSR3, GYPC, TRA2B, APBB2, LUZP1, CREBZF, RPS11, FTH1, LRRC1, TMEM150C, F11R, FLRT2, KCTD12, ELK3, AKAP13, VWF, ARRDC1, FLT4, TJP1, CCDC69, DNM3, EFNB2, PCF11, RALA, EIF5B, TSG101, ST8SIA4, ADAMTS1, TGFB2, CXCL1, SEMA6B, IFITM2, SHC2, PLPP3, FYTTD1, ACTN4, FKBP4, GGPS1, DNMT1, ATP2C1, TPST2, MAGED2, TMEM204, FILIP1, KRT19, ITIH5, TNFRSF10A, NIBAN2, DNAJA1, HUWE1, PTGS2, PAN3, P2RY8, TSPYL2, SELENBP1, PPP1R16B, PRXL2A, FAM120B, HNRNPU, S1PR3, AP2M1, SLC25A4, TPD52, CD1D, IDS, VASP, NFKBIB, NDRG1, DUSP23, CAV1, HIPK2, CPD, PLPP1, FIS1, TMED7, KIFAP3, PTEN, SEMA6A, EMP3, NPC1, ST6GALNAC3, MAP1LC3A, NUCLEOLIN, B3GNT5, IER5L, MT-ND4L, PDCD6, C2CD2, STIM1, RAPGEF4, ITPRIP, PXN, MARCKSL1, ATF6B, SEMA4A, CDKN1B, UPF3A, GADD45B, MT1X, TMSB10, RPH3AL, FRMD8, SLC26A2, CLK1, TMEM43, SRSF5, INTS6, PERP, NDUFB3, AK1, NHERF2, CRIM1, AJAP1, MON1B, IFRD1, TOB1, CDKN1C, NPDC1, IGF1R, DNAJC5, CP, KCNE4, NFKBIA, CPNE2, DPY30, BMP2, TRIM27, USHBP1, PLIN5, POLR2F, SMTN, FOLH1, PHACTR4, SRPK2, CYTH1, DNPEP, CTDSP2, SDC3, NPNT, ITM2B, ITGB4, CCSER2, CAVIN2, CYP26B1, PIAS1, SH3BP5, CNOT8, KIFC3, RPLP0, TMEM131L, YBX3, TMEM230, BCAM, ERRFI1, LIMK2, SLC41A3, ATF4, ANKS1A, HLA-DQB1, H1-10, ARNT2, CLNS1A, IL7R, PLAAT3, TNFRSF10D, DOCK6, CANX, IFITM3, NSD1, RBP7, HEXA, PKP4, MKLN1, HLA-DPB1, PLSCR1, SOCS3, PHF3, LRG1, RSBN1, PRNP, FAM204A, SLC27A3, MT1E, PSMD4, LAGE3, RTF1, ZBTB46, RIN3, SZRD1, DUSP6, NECTIN2, CLIC3, LTBP3, UBC, SDF2L1, CREB3L2, BMP2K, TRIB2, RSRP1, CLTA, UPP1, PSME1, MTSS1, PDK4, GGT5, MT-CO3, EML1, CCDC50, H2AJ, DOCK9, ANKRD37, ASAH1, ANXA3, EBAG9, TIMM10, CTSL, PKHD1L1, RPL17, SH3BGRL, KIAA1217, FXYD6, HLA-DRB5, OGA, CEBPD, MAPK11, ADAMTS9, TRPC4AP, HIP1, ABLIM1, CPE, ATP6V0A1, STC2, DDT, ZFP36, NDUFB5, CBX7, TRIM2, REX1BD, VDAC1, FLT1, CTCF, POGZ, TMEM255B, ECSCR, HSP90B1, DLC1, PREX2, SRGN, EIF4G2, SPARCL1, ANXA2, BEX5, NFKBIZ, ATP5PB, S1PR1, PHF10, EZR, MRPS18C, IER2, CALD1, TNFSF10, WASHC4, SUMO1, IL17RA, LDB2, USP22, N4BP2L2, ATAD3C, DOCK4, TPM1, BTNL9, CAND1, TGM2, MIF, CXCL2, RPSA, FBXL7, MXI1, SASH1, EHD4, HAPLN3, CD14, HTRA3, PLEKHO1, USP16, MSN, MAFF, IGFBP5, NUDT4, SLC16A3, CAPN7, DDIT4, RPL38, ID2, PNP, IRF1, SH3BP2, SLC14A1, ATAD1, LMNA, ARHGAP26, SENP5, TMEM181, CFAP97, ECE1, IQSEC1, MT2A, EWSR1, GOLM1, KRIT1, CTSC, JAG1, LAPTM4A, TNXB, METRNL, RAI14, FHIP2A, RPS27, IL6ST, F2R, DSTN, MDFIC, RAPGEF5, DDX3Y, SYNM, RGCC, GABARAPL2, BRD1, NDUFAF3, INHBB, APP, NASP, EMP1, RAMP3, RYBP, PSME2, RPS29, NDUFC1, CDA, ATP5PD, CD320, CHD8, RALGAPB, MAP3K3, TNRC6B, HES4, FIP1L1, CHST15, FKBP5, PLSCR4, PRKAR2B, REV3L, UNC5B, BGN, TSPAN13, HLX, SLCO2B1, KCNMB4, CCND1, MPZL2, ATP11A, ADGRG1, SET, RND1, CFLAR, SOD2, RABEP1, ATP5F1C, BTBD7, THSD7A, CDC25B, ATF7IP, PTPRM, UBR1, HEXIM1, FURIN, CENPL, MAN2A1, IPO11, OS9, CHST2, TYMP, ST3GAL5, CD82, ADARB1, EFNB1, SAT1, PET100, NQO1, NR4A1, CTSO, GNL3, ISLR2, RPS4X, GLOD4, RRAGA, RPL27A, LGALS8, UXS1, B4GALT5, STARD8, HERPUD1, VIM, DLL1, CALCRL, BSG, PDS5B, ENTPD1, IL33R, GASK1B, BRD7, APLNR, PLAT, CTSD, ACBD5, ARHGAP20, MYOF, NRIP1, PAIP2, RDX, STING1, NOTCH1, ZNF160, DLL4, CXCL3, IL18R1, HACE1, CYRIA, HERC4, VWA1, RXRA, VPS53, SNTB2, ATP5ME, ARRDC2, RASA4, TSPAN12, DHRS3, C1orf115, CXCL12, LEPROTL1, SDC2, LTC4S, ARHGEF12, CD34, CYBA, N4BP2L1, CMTM6, GFOD1, PDGFD, FAM167B, EGFL7, ADAMTSL2, IRAK3, COPA, THY1, MLLT1, MT-ND1, RPL36A, EDIL3, SULF2, SERTAD1, PBX1, GALNT18, ITGA1, HNRNPM, ACTG1, COX7A2, TRAK2, GBP1, DENND6A, WDR74, IGF2R, TRIM13, DAD1, PCDH1, HLTF, TBC1D1, CMKLR1, RPGR, NES, STOML2, ABLIM3, TXNIP, GPRC5B, CBLB, EPHA2, ITGA10, ACKR1, TAOK2, TIMP1, ARHGAP18, ROBO4, CD74, TBCB, TCIM, ANKLE2, MT-ND5, INMT, OAZ1, ELN, HLA-B, RPS21, EFNA1, HPCAL1, IFI27, IRF2BP2, HLA-DMA, EPHX1, C11orf96, IGFBP2, CD200, SVBP, AUP1, TNS1, SCARB1, ZNF503, ZNF91, RAB11A, MRAS, PTPRG, PRCP, SFPQ, PTGDS, GJA1, TFPT, MCF2L, RNF144B, SNX6, PDGFB, KANK3, GAK, TMEM14C, KSR1, YWHAE, SERBP1, NOP56, MRPL51, HMGN2, PLS3, SEMA5B, IGFBP4, TPP1, ST3GAL1, ICAM1, NDUFB2, EDNRB, HSPE1, KIFBP, FMO2, RNF145, NCOA7, SLCO4A1, PELI1, GLG1, SELE, GNAQ, URI1, KDM4B, AHNAK, ZRANB2, ACACB, HLA-DRA, ZNF366, ARSG, ATF7IP2, OCIAD1, ZBTB8A, P4HA2, ABCG2, ITPRIPL2, FLVCR2, ANGPTL4, ITPKC, SULT1B1, ODC1, MBOAT7, EIF4G3, RBM18, RPL36AL, ZMAT3, LSMEM1, PTPRN2, HEG1, NAV1, CACYBP, RHEB, ARHGDIB, RBM5, SPTLC2, QRFPR, TTC14, CNN3, TMEM135, DMAC1, MYO1E, SIX3, B2M, KLF7, DDX3X, AKT3, SLC12A2, PEA15, VPS28, ECHS1, ADIPOR2, SLC35G2, MGLL, DRD4, FTL, TMEM132A, LHX6, GIMAP8, CD99, SNX14, SCT, SHROOM1, POLG2, FAM107A, CDK12, HSPB1, CNOT6L, SOX4, EEF2, STC1, CTTNBP2NL, DDAH2, EEA1, EIF3B, IDI1, IQCN, USP54, RFTN1, COL4A1, DIP2A, NACC2, PTPRB, PNISR, KCMF1, TRPM4, IL1B, MFSD12, TNKS, SMAD7, ZNF24, MANF, LYL1, JTB, CBX6, ARHGDIA, PRKAB1, PLXNA2, NLRP1, SLC2A3, ERO1A, DEPP1, NKX3-1, PPM1F, TM4SF1, GSN, LAMA4, BTG2, SOX17, IFNGR1, MYO6, BHLHE40, RPL14, SCML1, AAK1, IRAG2, SDE2, SELENOM, DST, NDUFA8, DAP, NRP2, C2CD4C, NID1, ISG15, CCDC71L, EMCN, HECW2, RASSF1, CTSS, COPRS, PIM3, PDZD2, ATP8B1, AGPAT1, DNAJC1, MECOM, SKIL, LRRFIP1, CD81, PLPP5, ZC3H12A, PDE10A, CRACDL, SKAP2, THBD, ZCCHC24, HMGB2, CYYR1, IL4R, CCL2, IL6, GNAS, GDF15, ACAT1, PSAP, YPEL2, SHANK3, SEMA3F, ABI3, CSRP1, RNF181, PLCB1, LCP2, HTRA1, NBEAL2, WASF2, RBM33, CAT, CLIC2, BCAP29, FCN3, OPA3, KIAA0040, NOSTRIN, SNRPD2, RGP1, CLU, SAP18, FSCN1, KRAS, SERPINB1, ZBTB16, GALNT15, CLEC4E, HMGA1, PRR13, ATP6V1F, BAX, EFEMP1, AKAP17A, DEF8, POLR2L, MXD4, OSMR, SEC61A1, MEPCE, GBP3, EGLN2, ARIH1, PPP2R5C, NR2F6, ZZEF1, SOX7, GATAD2A, MYO15B, CAVIN3, ITGB1, SNX5, CDK2AP2, GANAB, RAF1, MAF, ORAI2, MMRN1, EVA1B, LRRC8C, POLR2C, SLC44A2, IFIH1, HLA-DQA1, NCBP2, COPE, EGR3, ARID2, FBLN2, CD151, KLF13, EXOC3L2, VANGL2, TRIO, MLLT6, CNOT1, LIMS1, BRD2, SMAD6, USP53, SUMO2, ING1, LYPLA1, SNCG, EEF1D, CALU, METTL17, CFH, TSPO, COG4, SLC6A6, HES1, GOLGA8A, RNF216, RAB13, RAMP2, SLC16A6, ARHGEF3, DNAJB1, JUND, H6PD, EIF3A, GRHPR, SH3BGRL2, FOXO1, SEMA3A, ZMAT2, LMO2, SPNS2, NADSYN1, DAB2, SIN3A, PITPNM2, DEK, FOXF2, MGP, TPD52L1, MBNL1, EI24, PPP1CB, LGALS1, EIF3L, MMD, JPT1, CFAP298, CEBPG, SCP2, IFI6, RAPGEF3, CETP, ABCG1, IGFBP3, CLIC4, CAPN2, TSC22D1, EPAS1, BAG5, TIPARP, S100A6, ACKR3, CERK, ETF1, SEMA3G, CLDN5, ANXA5, TSPAN18, FAM171B, IHH, PSMB10, LRP10, PSMG4, ATP5MC3, ITM2A, EIF1AX, SGK1, ATP2A2, DYNLT5, ARHGEF7, CYP4B1, PHPT1, YWHAB, ABHD5, SMAP1, ASAP1, LAMA5, PSMA5, A2M, SRSF6, PTGES3, CSTB, SERPINB9, CALM1, CNIH4, PALM, ATG9A, AFF1, VCAM1, DHX36, RAB5A, XBP1, EIF3G, FAXDC2, PMP22, RBBP7, DNAJC15, CDC42SE2, OLFML2A, ADM5, ANKH, ECH1, ANKRD49, HACD3, FMO3, NR4A2, LXN, RNF2, PTTG1IP, APOLD1, PRDX2, EAPP, MFAP3, PDLIM1, USP3, EFR3A, IKBKB, SRPX, EID1, WWTR1, HEBP1, NIBAN1, PHACTR2, CTNNB1, ZNF37A, ADGRF5, ADAM15, NFIL3, PEBP1, PLIN2, P4HA1, SPAG7, NDUFB4, LRATD2, FOXP1, MEF2A, YBX1, CHST12, TOR1AIP1, TM4SF18, LRATD1, EIF4A2, DYNLL1, MED28, ICAM4, TMT1A, SLC3A2, BDH2, BMPR2, UBB, PTPN1, RPS27L, CTNNAL1, TNFRSF1B, SLC17A5, PGS1, LIMA1, COL18A1, GPIHBP1, CD38, MICALL2, FCGRT, PDLIM5, SHC1, ARL6IP5, ITPRID2, SLC1A1, RND3, RSRC2, TM9SF3, MRPL22, PSMB8, GNS, COL4A2, TBC1D2B, APRT, CST3, HLA-DRB1, PIK3C2A, OST4, F2RL3, CSNK1E, TBCA, SEC14L1, SLC16A1, ALPK1, CD9, SMIM30, SYF2, SF3B5, CD59, TOLLIP, PDLIM3, ZBTB10, DNAJC3, CD93, SLC12A7, PHC2, GUK1, SH3GL1, ABCA1, ELL2, SPOCK2, MGAT5, ZFYVE16, MT-ND4, NCOA3, WIPI2, SOX18, BTN3A1, HLA-DPA1, BST2, F8

Column: pnas.1914143116.sd01.xlsx-cluster_8_AMD_vs_control-gene
Genes (1082): PXDC1, CSRNP1, GATA2, PLXNA2, ALCAM, ABCG1, ARL5A, SULF1, GYPC, HNRNPM, RPS15, MRC2, UNC5B, BBX, CAVIN3, BEX3, MT-CO1, ITGA9, ASAP2, SPOCK1, NR3C1, GOLGA4, TMEM123, PPP1R16B, VAMP5, LUC7L3, DNAJB9, RALB, PLSCR1, RELL1, AKAP13, SPOCK2, LMO2, PDE4B, FYN, ARRDC3, ADRB2, SAP30, GARRE1, TSC22D3, REL, GNS, NPM1, CCRL2, KLF7, RASL11A, AR, GCC2, TFPI, HMGN1, SLC3A2, ALPL, ODF2L, NPIPB5, SPECC1, PCYOX1, PLAC9, LDB2, SYNE1, FN1, CAV1, HMGN2, AQP1, TNFRSF12A, RPL18, FOXN3, CLIC3, SLCO2A1, EGR2, ITPRIP, IL32, CCDC50, NR1D1, MIF, SULF2, CAV2, GRK5, HEXIM1, NRIP1, RRAS, ILK, WTAP, RPL37, PGK1, RBM3, XBP1, ROCK2, TM6SF1, DAB2, LIPA, NNMT, MOB2, GAPDH, CSRP1, RAC1, MANF, CCDC85B, SELENOK, MT-ND4, ID2, TNFRSF1B, GJA4, RAP1B, BCLAF1, PCSK5, SUN1, NKTR, EIF3I, GGPS1, GRAMD1A, RFC1, PLAUR, KLF3, DNTTIP2, ATP5F1B, PLCXD3, GCNT2, SNCG, CYB561, ADD1, CAVIN2, TMEM132A, CP, CHM, PAXX, MMP28, ISG15, PTPN14, TNFAIP2, C1QBP, RPL6, RPS5, CDH5, ITPRID2, PDGFB, YPEL5, SMAD2, CXCL2, HOMER3, RPL34, WSB1, HLA-DQB1, AZIN1, MARCKSL1, CBX1, YWHAH, EFEMP1, JCAD, RPL10A, MBNL1, TMEM140, EPS8, TYMP, OPTN, NDUFC2, PTP4A3, KDM6B, IL6, RAPGEF5, SQSTM1, ANXA1, LAMA4, RPL21, RBBP8, RAMP3, CYBA, FEZ2, STK38L, SELENON, METRNL, RPL39, PHACTR2, ZFHX3, TLE5, PALMD, NECTIN2, CAMSAP2, N4BP2L2, NUDT4, EGFL7, RPL28, KCNN3, SDCBP, CUBN, BAZ1B, ATRX, ACIN1, TAGLN, SLC38A2, CXCL8, INSR, RAMP2, TSPAN2, JUN, PRSS23, FGF18, LRATD1, RPLP2, GNG12, PDIA3, SYT15, SELE, STMN1, EEF1B2, PPIB, CELF2, PPP1CB, ADAMTS9, CYP4B1, TNRC6A, LITAF, BIRC2, UBALD2, MAP1B, MEF2A, DDX60, HSP90B1, ADM, FSTL1, RPS6, ANKRD29, HES1, SRGN, SLTM, CCDC90B, THSD7A, NDUFA13, IGFBP7, CD93, DNAJB4, ARHGDIA, TM4SF1, SRRM2, TGFBR2, RPL23A, SNRK, FURIN, USP35, PCDH9, TBX3, IFITM1, SKIL, TAF10, HLA-DRB5, LAPTM5, CMTM6, SGK1, CAPRIN2, MAP4, IL4R, RND1, SET, RPL35, RPL3, ANK1, PHACTR4, GRB10, SLPI, H2AJ, SOX4, POMP, RBP7, SCX, S100A6, RFK, NCOA3, TGM2, PGM5, CSNK1E, CDK5RAP2, SLC30A7, SEMA6B, GADD45B, LATS2, OCIAD2, ACTG1, HEG1, MMRN1, CHST12, GPM6B, SRM, KDR, IGFBP4, TTC3, GABARAPL2, HEY1, CD99, UBE2S, ARHGAP18, AKAP12, SEMA3G, APP, SELENOM, SH3BGRL, GPX1, SEC14L1, ARPC5, RPS3, FGFR1, SMS, EPB41L4A, DDOST, CEBPG, HP1BP3, SOCS3, LUZP1, NRP1, RPL24, CLDN10, FLVCR2, UACA, MX1, PTEN, MGP, EPHA4, MIDN, BCL2L11, SPEN, SPARCL1, MPZL2, PMEPA1, FAM110D, HNRNPDL, HSPA1B, RHOB, PPP2R2A, LRRFIP2, CD58, CYCS, GALNT18, SLITRK4, UQCRQ, RPL27, CABLES1, HSPG2, TFPI2, MXRA7, SOX18, PLCB4, ETS2, EPHX1, SPRY4, PDCD6IP, ID1, RPS3A, HAGH, FOSL1, CALM1, PDZD2, RPL41, ABCG2, GNAQ, SPNS2, PLXND1, MT-CYB, EDNRB, ROCK1, AOPEP, HSPD1, RPS2, RFTN1, PTMS, HIP1, MEF2C, DNAJC3, FES, VCL, CITED2, RHOA, IGF2, DNASE1L3, CD151, SHROOM4, RBMS1, RPL31, MSX1, FUT8, SLC25A5, S100A4, TSPO, SLC25A6, CCDC71L, C11orf96, STC1, CCT3, BCL3, CCN1, PCDH1, CFAP97, FGL2, CD83, SOX7, SPTAN1, H6PD, AFAP1L2, PHB1, PIK3IP1, RSF1, IVNS1ABP, SRSF3, SRSF11, HLA-DPA1, SLC6A6, CD74, MT-ND5, ST8SIA6, RPL15, NOTCH1, IRAK3, MYCBP2, ZNF608, RPS21, SMAD6, CDC42EP4, ARID5A, EDN1, IER3, SH3RF1, ARRDC2, HS6ST1, SNX18, ADAMTS6, SAT1, FMO3, PLSCR4, ATP1A1, S100A16, DDX3Y, CAPZA2, CYP26B1, RPS29, PFN1, GGT5, DAZAP1, PTPN1, PKP4, CFL1, CPD, HES4, PNP, NME1, TRIB1, LGALS1, KCTD12, CSGALNACT1, MLLT3, IL15RA, ELL2, RPL36, CDKN1B, CSF3, SNRPB, MYADM, COL18A1, ZBTB10, MT1X, MT-ND2, RRAD, CEBPD, LYST, PSMB9, LIMS2, B3GNT5, FHL1, NPEPPS, NQO1, KLF2, MPZL1, RND3, CD34, TMBIM1, ZFP36L2, EFNB2, RPS27A, MT-ND3, APOL1, S100A10, LMCD1, ATOH8, HOPX, EHD4, CLIC4, SCAF11, MAGT1, NUAK1, C12orf57, TMSB4X, LEPR, ZNF366, CARD16, TEK, EGR1, THOC2, HCFC1R1, DENND3, RSBN1L, CIRBP, CRIP1, PMP22, IFI44L, FEZ1, ANKRD11, PRRC2C, PCF11, PFN2, HSPA12B, IFITM3, SLC44A1, EIF3K, PRMT2, DDX24, PARP14, MMD, NDUFA11, JAG2, MARCKS, SERPINB6, SPCS3, RPL18A, SMDT1, PALLD, IFITM2, CALR, GAS6, DDX17, FLT4, MRTFB, OSBPL8, GIMAP7, WDR74, WWC2, ABCD3, OCLN, AKAP9, MT-ATP8, TPM4, SERTAD1, HBEGF, TPM2, TUBA1A, TRIP11, SERPINB9, ENG, RPL38, RPGR, VEGFA, CDO1, BMP6, GATAD1, NFKBIA, CBX6, ATF3, DIPK1B, RYR3, ZBTB38, WBP4, CTBP2, ARL2BP, PCDH11Y, SLIRP, SHC2, GOLGA7, TENT5A, FKBP5, EIF5A, RPL5, NPC2, ACTN1, HES5, DEPP1, ZC2HC1A, ZMAT1, SRSF7, PCMTD1, NTN4, COX6C, LRRFIP1, HIP1R, CDKN1A, LTBP3, RPS9, DHRS3, CSTB, LEPROTL1, JUND, GLUL, MAFF, IFI27, IER2, PTPRM, DUSP6, PABPC1, RPL17, AKR1B1, MT2A, NCK1, STAT1, ATP11A, CSNK1A1, BIRC3, ADAMTS4, STING1, RPS19, GLIPR2, KLF6, MTRF1L, MEDAG, ACTN4, RALBP1, RPSA, GRB14, HNRNPA1, GNB4, AK1, EIF1, PTGER4, RPL29, HSP90AB1, IGF2R, LAMB2, LIMA1, NRARP, LCP2, MALT1, ADGRL4, TMC7, IL33R, FBLN5, DYNLRB1, IQCN, R3HDM4, RPL32, ATP2A2, SLC25A4, OSMR, CCNI, LYL1, APBB2, CNOT6L, RPL12, AHNAK, MRNIP, RPN2, CYB5D1, PDGFD, ITPR2, TNFAIP3, MT1E, VCAM1, SMC4, STX7, RPL13A, INTS6, CERK, FLI1, NCKAP1, TSPAN13, ADRA2C, SERPINE1, SUSD6, BMP4, RDH11, CCDC3, YBX1, GPX3, RPL23, TIMMDC1, KANK2, TMEM88, PLLP, INHBB, TRIM69, SPRY1, SMCHD1, RPS18, SHE, RPLP0, PRRG4, DNAJC1, HLA-DPB1, RPS8, CAST, MPHOSPH8, PALM, FTL, DSTN, PNPLA8, OGN, VMP1, ADAMTS1, SLC1A4, BTNL9, SLC2A3, PGRMC2, TIMP3, ATP13A3, FAM114A1, EMP3, MT1M, UBC, STARD8, TPT1, GJA5, SYNE2, CANX, FMO2, HOMER2, CLEC2B, TXNRD2, DEK, RPL36A, ZC3HAV1, LAMA3, EEF2, OMD, ZFAND5, OAZ2, LRRC32, NCOA7, PPP1R14A, CTTNBP2NL, COBLL1, NDUFA3, SERPINE2, RAB11A, A2M, NDUFS2, BTG2, SLC41A3, HNRNPA3, CD9, ELF1, MMP2, FCN3, NFKB1, NSD3, CXCL12, IFI6, ADA2, MTR, CTSZ, CEBPB, WIPF3, MTPN, ART4, MRPL33, MIER2, SYT11, ARL5B, LAMA5, GTF2I, FBLIM1, HSPA5, ICAM1, PIM3, EIF4A3, TPM3, CYP1B1, NDRG1, CD81, HSPE1, CFI, UGCG, NES, RPS7, SH3BP4, CHMP5, GLG1, ACKR3, LPCAT2, PHC2, PLCG1, PPIG, ZMAT3, MT-ND4L, RGS3, TINAGL1, IFI27L2, PDLIM4, YPEL2, RPLP1, CTSH, RGCC, ARC, RPS24, HERPUD1, NFIX, BDP1, ARHGEF10, SERPINH1, BLOC1S5, EIF4A1, TMOD3, SLC25A3, SMAD3, HLA-DRB1, CRIP2, SHROOM1, MDK, ADIRF, RPS23, GIMAP5, DYNC1LI2, PDLIM5, PTPRG, CD59, MT-ATP6, ISCU, EXT1, XAF1, CTNNAL1, FAM3C, MXD4, MMRN2, TMED10, HIPK2, LRG1, RSBN1, HPCAL1, HTRA1, DLL4, FOS, RPS11, RALA, ITGA5, CCNT1, P4HB, PRXL2A, RPS10, RPS20, IGFBP3, ANGPTL4, ANGPT2, PER1, MRPL51, PROS1, FLT1, RPL37A, NASP, ADAM15, TNFSF10, GIMAP1, EIF1AY, HMGA1, CCSER2, PERP, SLC12A2, HERC2, PSIP1, GBP1, VAPA, ARPC5L, DPYSL2, CDH13, ITSN2, H2AZ1, ABLIM1, SMTN, CHMP4B, HSD17B12, IFNGR1, RPS14, CNKSR3, GIPC2, PNISR, EDEM3, YBX3, SENP6, RPS12, DUSP23, IRF2BP2, CKS2, SEMA4A, MYC, KRIT1, CCN2, F8, ITM2A, ST6GALNAC3, PDLIM2, ADGRG1, ROMO1, RPL9, CALM2, RRBP1, AIF1L, GBP4, CHMP1A, UTRN, MAN1A1, EMP1, TMSB10, NAMPT, NR4A1, RPL27A, PURA, RPL10, CALD1, CTSC, DDIT4, CD55, ADM5, RSRC2, ITPKC, UFSP2, RGS16, ELN, ARHGAP26, POLG2, SIX3, ANKRD37, PTGS2, ATF6, XPC, RPS15A, MCF2L, IL6ST, C2CD4B, ABL2, ZFP36, CRTAC1, MFAP3, FAM133B, JMJD1C, ID4, TMEM100, BMPR2, RPL4, GJA1, LTC4S, C1orf115, RPS27, TUBA1C, SNX6, HIPK3, MYL9, PTK2, LDHA, NUCLEOLIN, SNRPF, CCDC88C, RAB2A, CXCL3, GSN, RPL7A, PRR13, COX5B, SLC45A4, CCL2, DST, USP48, MYLIP, APOLD1, ZEB1, RPS28, HRCT1, MAT2A, ANXA3, BCL6, CFAP36, HNRNPH1, BCL2L1, DYNLL1, ALDOA, CRIM1, FILIP1L, LTBP4, CCND1, MT1A, NKX3-1, RDX, PHF10, PHLDA3, DDAH2, MYL12B, TMEM44, PSMB3, CFH, RPL13, GALNT15, EFNA1, PTGIS, MSMO1, GNG11, SMURF2, NEDD9, PLVAP, THBS1, ITGA1, AFDN, C5orf24, PPP1R14B, TMEM204, UBE2Q2, BPTF, CHCHD10, IL18R1, UPP1, PI16, NHERF2, SH3GLB1, FOSB, CLK1, PLS3, PDIA4, SCAMP1, CHST15, CLDN5, RUNX1T1, BST2, SSUH2, RPS16, RPS4Y1, IER5, SMAD7, CLU, CD2AP, PTTG1IP, HDGF, PPP1R15A, SHANK3, ZFYVE28, ARL6IP5, ENO1, IRF1, RPS27L, SH3BGRL2, RASSF4, SPINT2, CDC37, MSRB3, SOD2, ELOVL7, SSTR1, VIM, HSP90AA1, RPS6KA2, KCNJ2, SHC1, ASRGL1, SLC14A1, GPIHBP1, CXCL1, NHP2, PGS1, THBD, PRMT1, RNF19A, ZNF503, FKBP11, JAG1, ATN1, PON2, GASK1B, MTUS1, NFIA, TXN, CAVIN1, FOXP1, BCAP31, TXNIP, SLC35G2, CITED4, NEBL, CX3CL1, CD109, PDLIM1, RNF213, GADD45G, ACAT1, WWTR1, TUBA1B, IL3RA, SRRM1, MPRIP, HSPA1A, SDF2L1, SOX17, IMPDH2, LMAN1, CSRP2, RPL14
